Paper: PMC8155677
Gene lists read by software from the paper's tables and supplementary files (Rummagene). Names were converted to human gene symbols, whatever the organism studied; row order is not kept.

Column: fgene-12-631340.nxml--Gene
Caption: and VUS with conflicting evidence. The pathogenic and likely pathogenic variants are tabulated in **Table 1**  Pathogenic and Likely Pathogenic variants annotated as per ACMG guidelines for interpretation of variantsAP1S3TNFAIP3MVKRAB27ANOD2NLRP12
Genes (6): RAB27A NOD2 TNFAIP3 MVK AP1S3 NLRP12
